Paper: PMC5234086
Source: Rummagene, which extracts columns of genes from supplementary tables. Genes are given as human symbols even where the study used another organism, and not in the table's order.

Column: v1.xml-Table_2-Key-Term_Acronym
Genes (10): CYP27B1, DMP1, FGF23, GALNT3, KL, MEPE, PHEX, PTH1R, SLC34A3, VDR
